Paper: PMC8379183 (part 6 of 7)
Source: Rummagene, which extracts columns of genes from supplementary tables. Genes are given as human symbols even where the study used another organism, and not in the table's order.

Column: 41467_2021_25326_MOESM9_ESM.xlsx-SALL4_unique_peaks-Unnamed_15
Caption: the two HDAC2 antibodies, respectively, but no 3 of 4 shared peaks (Supplementary Data **6**)  Supplementary Data 6
Genes (2056): LRRC32, GAL, RETREG3, NCKAP5, NUDT9, GLCCI1, PDP1, CDK5RAP2, NRXN3, SORBS2, SLC24A2, SNTN, TSLIG3B, ZC3H12C, ANK3, CHD7, RAB23, RNF217, SPEF2, SVIL, ATP2C1, LPXN, PCGF5, DAZL, COL4A6, MKLN1, TIAM1, PLEKHA5, TRIM37, SLC10A1, MAP9, ATRNL1, CHAC2, B3GNT2, FAM50B, CFAP251, KCNH8, DCAF8L2, ADGRG6, SATB1, AGA, ADAM29, FCHSD2, IL36R, GABRB1, RAD21, KLLN, FMN2, DAAM2, NR5A2, METAP1, ZCCHC8, CHST14, ANXA5, SAMD4A, HS3ST5, NFIB, HDDC2, GRM3, ACTBL2, FSHR, SRBD1, DCLK3, CSRP2, PIAS1, ZNF385D, SLITRK2, ITGA1, LRRC55, NEGR1, SH3RF2, TBC1D31, SH3BP5, SPRY2, GATA6, LRRD1, LDHAL6B, DCBLD2, ACTR3, P2RX7, TUBD1, TM4SF20, NKAIN3, LSM11, LRFN5, TNIP3, LAMA1, NMBR, RAB3B, RAPGEF4, CCNL1, CDKN2B, UBAP2, MC3R, IFI16, PTPRG, ATP5F1C, FMR1NB, CMAS, SAT1, KIF5B, CNR1, NUP35, SMAD2, NGF, MICU1, CEACAM1, ACTC1, NTMT2, MEF2C, DYNC1I1, CEMIP2, SLC19A2, FZD6, KCMF1, LHX2, DOK1, SEC14L1, SPHKAP, NAT8, TMEM178B, CRIPTO3, PPP2R1B, DNAH14, ANK2, ITGA2, TFG, CDKAL1, SUCO, ATPSCKMT, TNFRSF11A, FAM3C, TNS4, GOLGA6L2, TSEN2, GPATCH8, KIFAP3, KIF13A, TGFB2, SLC9C2, PTPRZ1, USP6NL, NAA11, TMEM140, CRISPLD1, PYGO1, RAB2A, E2F5, GLT8D2, XYLB, RAPGEF2, ANXA1, ALX1, RASSF6, TRMT11, PIK3C2A, MCHR1, ITPR2, KRT27, MAPRE3, ABCB4, DNAI7, NOL11, BRAF, DPT, DACT1, DPYSL3, LOC400499, SMIM30, MCM10, BCL2L11, TCF12, SLC37A2, ZNF407, ETV1, NEB, TMEM38B, MANEA, SORCS1, DOP1A, CNTN6, KDM4C, SLTM, CLDN23, TMEM131L, DLX1, RAD51B, UGP2, LRRN3, CTNNA3, TGFA, EFR3A, HNMT, SP1, CNGB3, CMTM8, TLNRD1, GARNL3, MTHFD1L, TES, COPS2, C19orf12, CFAP69, SULT1B1, UBE2G1, GMPS, BET1, GDAP2, EIF3E, SLC8A1, TRIL, TEX14, NTM, LRP6, SMYD2, STRAP, PACS1, GPR22, DNAH5, LPP, UNC5C, GOSR1, HTD2, LRATD2, KRTAP24-1, C10orf67, SLITRK1, ACYP1, POLR3B, SEPTIN11, HAAO, UBE2E3, PCDH9, AFG2A, NUDT12, NPAS3, SLC38A9, RNF175, KHDRBS3, STK3, MEGF9, HEMK2, ITGB3BP, SLAMF1, SRI, BCAR1, ABCA13, C6orf118, HPS3, OXGR1, TNFSF18, ASB17, RAD54B, PRTFDC1, CRP, HDAC8, PIK3CA, RPS10, PSD3, GAP43, SASH1, TASP1, CCN5, SOX5, ERP27, RETREG1, FIGN, BTRC, OR5K2, PTPRJ, VIT, EXOC2, NTAQ1, PGM2L1, UBE2D3, ANXA2, ECT2, DCLK1, SCYL2, CNOT6, SYDE2, PPP1R12B, GPR150, CCDC88A, IPO8, GALNTL6, ANGPT1, BMP5, POU2F1, SSUH2, ABCG8, PURG, ANKS1A, GRIA4, QPCT, MSH4, VDAC2, RSPO2, CSNK2A2IP, PLSCR5, SLC25A26, AGO3, PPP4R3C, MDFIC2, TEX47, SHISA2, YAP1, UNC80, PRELID2, GRAMD2B, GPR149, OXR1, PRKAB2, MAP1B, DAPL1, ALDH7A1, EOGT, LRRC4C, MAP1LC3C, PRPS2, ATAD2, CELF2, MROH9, CIMIP1, PBX3, SLC25A40, LY96, DGKI, BCAS1, WASL, CTNNA1, MAPK6, ST3GAL6, PTHLH, PLD1, B4GALT5, GHR, CABCOCO1, ZNF385B, DUSP22, PTN, SEMA3E, MTHFS, PLEKHG1, ARHGAP31, GBE1, RPS6KA3, CCNG1, MAB21L1, CNIH3, ATL1, FOXP2, PPP2CB, POU1F1, BABAM1, UBE2U, APLNR, GRIK2, HEPACAM2, RYK, EDNRB, RAB2B, NSUN3, KLHL4, SUGCT, PTX3, SLC38A11, CDH11, KAT6B, ARID3B, TAOK3, OMD, SVIP, MBNL1, XKR9, CLIC5, PPP2R2B, ZPLD1, C11orf91, CSRNP3, SIRT5, NHEJ1, CDH5, PAMR1, CDC42EP3, RSPO3, GCNT1, CABYR, PRG4, DEPTOR, TRIB2, SMYD3, SYNPR, ZNF804A, LOXL2, TENT5A, EYA1, FZD1, CCDC93, COPS8, GPATCH2, DAOA, ITGB5, SAMHD1, ECHDC3, RAP2B, PI15, CDH18, USH2A, SPOCK1, HECTD2, IQUB, NANOS1, RGS1, ZCCHC2, BFSP1, DTNBP1, MYF6, FRMD6, MSTN, OTOR, WWP1, PADI4, BEST3, BBS2, ADTRP, TOP2B, ZNF608, MAP4, SNTB1, MBOAT1, TMEM47, CECR2, NCOA7, ANO5, PLSCR1, FAM228A, CDH17, KCNE2, PRRX1, CMSS1, FGF5, SPATA31D1, NRK, PGRMC2, RHOT1, MGAT4C, BANK1, COL19A1, CDH6, MYO6, GC, BMP6, RBPJ, WIPI1, ADCY8, MTUS2, TMEM154, THADA, CSNK1G1, FAM241A, ABLIM1, RASGRP3, TSC22D1, YWHAQ, ATP2B4, PRKAR1A, FLRT3, KLF9, SNAI2, CAAP1, PLA2R1, SLC4A10, DCAF1, ZNF697, LHFPL2, LAYN, IRX6, TMEM178A, LYST, CUBN, ITGB2, GDNF, MEPE, CD164, CAP2, CORO1C, COL11A1, MRPS28, DLD, CD28, CPM, KLHL38, FHL2, BPTF, MED19, NLN, NRXN1, RASSF9, RNF125, VWC2L, CDKN3, ATE1, TECRL, CPS1, PRP4K, KATNBL1, URI1, DMAC1, ZNF804B, FGF14, FCGR2A, TLL1, SGPL1, KIF13B, DENND1B, ARHGEF26, ENPP3, SCN2A, KCNJ13, GSDMC, PIK3R1, KCNN2, GABRR3, DLG2, LINGO2, SEC22A, OR7A5, AGMO, TAC1, FBXO38, KLF4, NENF, SOX2, SLC39A10, LMNTD1, SPATA22, LYPD5, IFI44, CBLB, NR6A1, PDE1A, SHH, DYRK1A, RSU1, ORC4, FAT4, PLCL2, SERPINI1, PRR16, EIF2B3, ZAP70, GALNT3, BNC2, MEF2A, RP1, STK38L, NEDD4L, ADAMTS16, G3BP2, RGS6, RPE, MAST2, ARHGAP12, PAAF1, DTWD1, BCL2L13, HELB, INCENP, NOS1AP, TANC1, KITLG, SPTBN1, CHSY3, WIF1, MAP2K2, STAM, RNF169, TMEM108, NAV2, PHLDA1, BCAR3, EPS15, FAM13A, AKAP6, PPARGC1A, SYNPO2, LDB2, MORC3, CXCL6, DGKB, ADAMTS9, KIAA2013, CHMP2B, CLPB, ZCCHC7, RFTN2, SKIC8, DAAM1, CARMIL1, CERT1, ERCC8, ST8SIA1, ELP4, ETNK1, GRB2, FAP, IFI44L, C6, LARS2, DHRS9, LMBRD1, EDIL3, DUSP10, GABRB2, HIVEP2, TMEM135, CFAP210, ROCK1, PDZRN3, TUT7, PLPP1, SPX, PLEKHG7, MLPH, DTNB, EPHA6, SLC28A3, THAP12, CTNNB1, NSMAF, MGST2, MTUS1, CILK1, KLHL41, PTER, TCTN1, SPATS2L, SLC34A2, CCSER1, SLC17A6, GAS2L3, SLC5A12, FAM163A, EPHA7, LRRFIP2, LRRK2, ATP10B, MSL2, FDFT1, PTGFR, EPM2A, CCDC7, ZXDB, SLC35F1, METAP1D, NRP1, RUNX2, PIWIL4, BRINP3, RHOJ, LMO7, GPRC5A, SLCO5A1, TPX2, EBLN2, SLC6A15, INO80D, CD70, PI4K2A, TMBIM4, ZFAND5, DNAJA4, MAP3K9, KLHL32, VPS13B, ACTL7B, ITSN1, CEP135, ARID4A, CTHRC1, BRIP1, XIRP2, CIMIP6, LIMCH1, ATP8B4, MET, MNAT1, ISL1, MED27, PPP1CC, TEKT3, PHACTR1, RPE65, ANXA3, STOML1, ZSCAN21, CD226, CDC7, GDA, GEN1, CNTF, SDCBP, ANKS1B, DCT, CDADC1, RPL7, CXCL8, TRIM2, SAV1, ENDOD1, VDAC1, ARRDC3, CTSC, ARAP2, FAM47E, PPP2R5E, NDUFV2, TAAR1, RALYL, DCN, TPBG, LRIG3, TMED8, NDUFB4, RBBP5, PKP4, ETAA1, MAPKAPK2, PALS1, SEMA3A, COMMD1, ZBTB20, SYTL5, NEXN, PHLDB2, RAD18, GPM6A, MLLT3, RAB32, TYRP1, INPP4B, CAPNS2, LMO1, MOCS2, CADM1, ART4, DNM3, ZFYVE1, NRSN1, NPFFR2, TBX15, APBA1, ANTXR1, PSKH2, CCDC192, ABHD6, SAMD9L, ADAMTS3, RRM1, RNF144A, ADAMTSL1, FGFBP2, SAXO1, CLDN24, USP13, TMPRSS11B, PON1, MSRB2, TNFAIP3, SPDYA, SCN11A, DCTN6, LGI1, NIBAN1, SH3KBP1, TGFBR2, MAGI1, ATXN7L3B, AKIRIN2, ERVFRD-1, NEUROD1, SPPL3, CYP26B1, COL21A1, TMEM196, IQCM, MOXD1, CPEB3, PPM1A, ADAM12, ABI1, PPIB, STMND1, MAP4K5, RNGTT, FAM124B, COL4A1, ANKFY1, ADGRL2, LAMB4, CACNA1E, IL15, RNF13, GABRA2, EGR2, SCAPER, STAG2, TET2, PID1, HHAT, DLAT, KCNV2, BPNT2, HSD17B3, UTRN, ZC3H11D, ZNF827, RUNX1T1, COX7A2L, RCL1, FASLG, LRRCC1, CYB561, MCHR2, GLRA3, EFCAB5, ASB7, GHSR, DISP1, ADRA1B, CPQ, SLC1A4, PFDN4, SIAH1, MTMR6, SEL1L2, TEK, NKX2-6, AKAP9, OSR1, LGALS3BP, VPS8, ZBTB10, CCN1, TSHR, TSPYL5, GRIN3A, TJP2, ZFP42, FAR2, LHPP, GNAT3, ZNF326, USP1, RAD1, EFEMP1, PRKACB, LRR1, CEPT1, HNF4G, MRPL33, CFHR4, LURAP1L, WDR70, RPRM, PTPRM, C12orf42, COP1, KRTAP2-2, CHRNA1, ZNF536, LMOD2, COL17A1, CSN3, KDM2A, LAMC1, GXYLT1, MYBL1, TOMM7, MPP4, CHAMP1, DUSP6, BCAT1, KCNC2, THBS1, TYW5, AMPH, TTL, HLCS, ST6GALNAC5, HDX, TINAGL1, ARMC9, VGLL4, C17orf75, CXCL1, ELF1, LRP12, ATIC, SCCPDH, IL37, TARS3, KRTAP2-3, ABRA, CPAP, TMC1, MTNR1B, TCF4, ARL5A, MSC, TAF1B, EML6, PIP4K2A, DYNC2LI1, GOLM2, AK5, GSTM5, SPAG9, TLK1, SOWAHC, PHOX2A, SIK3, NTN4, PRAG1, BARHL2, OR9G1, SPTLC3, NME1-NME2, RCAN1, NR3C1, HOMER3, OXCT1, SOX4, CCNY, TNFSF4, ENAH, ADO, PDE4D, SLC4A7, FHIP2A, NAALADL2, IL22RA2, MDFIC, FERMT2, ACVR2A, RASAL2, PROK2, SULT1C4, TSEN15, SLC1A3, TCIM, SERPINE3, MTMR2, FILIP1L, OXSM, ABCC4, DNAJB4, ARHGAP15, DPP4, CGGBP1, PIR, SPMIP2, LRRC70, GABRR2, ANKRD50, MDGA1, RC3H1, MS4A13, TRPM8, PCMTD1, KCNU1, DYNC2H1, ZFYVE28, SYT10, USP34, TRIM42, HAPSTR1, RALGPS2, CYTIP, TSPAN12, BTF3L4, SOCS2, TRIM9, PLEKHS1, OPRM1, LPIN2, ASF1A, HYCC2, DISC1, CRB1, PDZD8, TMEM60, POU5F1B, SCRG1, NCOA2, IGF2BP2, YTHDF3, RAB11A, CD55, PKD2L2, NUDCD1, TCF7L2, ATOX1, GBA3, ATF7IP, PHAF1, HINT1, HRNR, ARL6IP6, ST6GAL1, SHROOM3, ANKRD28, ZSWIM2, H2BC15, ORMDL3, IGSF10, PDE7B, PPP1R2B, LBR, PLA2G4A, HS3ST4, AP1S3, SLC16A9, BCKDHB, TOGARAM1, ZZZ3, TMEM67, PCLO, KIF2B, FBXL4, CASP12, HTRA1, SLC16A7, NBEA, GTF2H5, MYLK4, COL24A1, PMFBP1, CNKSR2, METTL13, STK24, EXO1, DSC3, SEPTIN10, GOLIM4, OTOGL, ASZ1, ATG7, ITGAM, ALDH1A1, OR2AE1, UBE2G2, NHSL1, PRTG, KIT, FRMD4B, ADGRF5, ST6GALNAC2, RPS6KC1, TRAK2, XKR4, CD109, STH, PLEKHF2, INSIG2, APP, KCNS2, RBM33, RTP3, FAM13C, EVI5, TMEM17, RNF150, CACHD1, C4orf54, CGN, MFHAS1, NEDD9, MATCAP2, ADAM28, CAMKMT, KCNS3, RNF216, SNRNP48, C5orf46, MLIP, SEC63, ZIC4, RGL1, CRPPA, C7orf33, STXBP6, SLC12A2, MRPL13, NTRK2, SLIT2, FMN1, CLCN3, PTPRC, RHOBTB1, TBR1, CDH9, TYW2, LRTM2, VSX2, EFNA5, GAB4, NPFFR1, ZNF280D, HNRNPD, CSRNP2, CENPW, DCC, RGS18, POP5, HPGD, PRDM5, BBS5, PTCHD4, SERPINB1, SYBU, NUP54, SP4, ADAMTS5, SDHAF3, TMEFF2, COL1A2, MTMR10, GNRH1, ANP32B, CRACD, VIP, AAMDC, PAPSS2, MAP4K3, SLC39A11, EXOC6B, IPCEF1, PDGFRA, AHRR, SF3B5, SNX24, GARRE1, LDLRAD1, THG1L, PGM1, MAP4K4, SPCS3, ROBO1, CTH, VGLL3, CAMK2D, TAB2, PTPRO, PBRM1, WWTR1, ITGA4, FAM168A, SPAAR, ACKR1, CLDN14, PCMT1, DOCK5, NID2, FAM133B, NRP2, FGF12, BEND3, FSCB, RDH14, SAMD5, DKK2, CDK6, ERCC6, CCDC71L, TRAF3IP3, RPA3, CFAP20DC, PHLPP1, LHFPL6, STMN2, ZNF462, SEMA6D, CREBRF, GPHN, FAM120AOS, MYSM1, XRN1, HAS2, ERG, CLASP2, PDSS1, FAM217A, GALNT2, CUX1, DDX53, PDE11A, HDAC9, SLC4A4, SPP2, LIMS1, FNIP1, MTRF1, DDX42, TMX3, ZNF592, GJC1, MARCHF3, NEK1, SYT4, AKAP7, ASPN, SLC16A4, ABI3BP, KRIT1, AKR1E2, MIMS1, SLC13A1, PF4, MBNL2, EPB41L3, FNBP4, RBM17, GMPR, PDE4B, OR6C6, EOMES, LRRC75A, SHTN1, FGD4, POPDC3, SLC38A4, BBS10, EPC2, GTF2A1L, SPRED2, CCKAR, FARP2, NUCB2, RPL10L, CEP43, CFTR, FABP5, SH2D1A, BCL2, RIPK2, CMTM7, SLC40A1, SLC2A8, CD247, CWC22, MAD2L1, GKN1, ADAM23, SSR3, TTLL11, PDHA2, TRAM1L1, PTEN, ROR1, PSAT1, KRR1, UXS1, SGK1, WDFY1, TRIQK, GRID2, RALGAPA2, LRP1B, PUM2, RFTN1, TOM1L1, RHBDD1, MYOZ2, ST7, PPP1R42, GALNT5, TIGD2, ALKAL1, MACROD2, TMTC1, PCDH7, PRPF40A, LONRF2, MATN2, STK39, PTPRQ, DDI1, PDLIM5, POU5F2, DUT, CAMK4, ZCCHC9, KBTBD7, GLI3, ELK4, CSTF2T, SH3RF1, TM4SF1, COL8A1, LIMA1, GRB14, NREP, ARHGEF28, IZUMO1R, CA8, VMP1, COL5A2, NLRP10, TRIB1, PIGK, BCL9, DROSHA, FNTA, RNF43, TEX9, EYA3, CSRNP1, SYTL2, ACO1, BSPRY, CNST, GDAP1, SPAG17, EN2, RBMS3, CNKSR3, INTU, RCHY1, ATL2, CDH8, BNIP5, RGS21, FEM1B, ZFYVE16, FBXO11, CAPZA1, CPOX, PRRC1, SGMS1, SPRED1, PTPN12, GCA, MICAL3, ADAMTSL3, SLC35G1, PDK4, CDH19, TRIM55, TNFRSF19, CD36, FBXO32, SPINK5, SLC10A2, SLAIN1, B3GALT2, MID1, ADORA2B, SERPINE2, SMC5, RWDD1, GLS, CKMT2, NPY2R, TJP1, PPM1L, WDR72, C1GALT1, OR2S2, CLDN8, SFRP2, EFHB, RELT, QTMAN, RNF20, FTCDNL1, AVPR1A, PDE5A, H2AJ, PECR, PPP1R3A, TMTC2, EMSY, KRTAP21-3, PPM1B, ATXN7, NEK10, ENOPH1, DENND2A, TENM4, CENPK, HMHB1, RASSF3, PHACTR4, CCNF, IQCF3, SRGAP1, ATP5PF, RAP2A, AFF3, CDIN1, DRAM1, PEG10, PPP1R17, EPHA3, HIVEP1, SPC25, STAM2, TYR, SSTR4, C9orf57, SCG2, GPBP1, COL10A1, HERC3, ACSL3, TEX13D, SERTAD4, LPL, XCR1, STARD13, RCN2, ALDH3B2, CCN3, RNF19A, BICD1, UBB, ATG4C, GADL1, PLD4, BCAS3, TRPA1, CACNB4, PUM3, CCN6, BTBD1, COL13A1, UVRAG, ENKUR, KCNJ3, UGT8, CNTN1, C7, VCF1, ATOH1, MOSMO, DET1, GLIS3, TXNRD1, C1orf21, LOC100996750, LEKR1, RASSF10, AARS2, DMD, CCL25, OR10AD1, NOL7, HMGXB3, CDH2, ALKBH3, LRRIQ1, MAPK14, CTSO, MTMR4, ANO10, PARM1, VAV3, FYB1, TRPM3, SPATA16, CYSLTR2, MCTP1, ZC3H11B, VCL, OTP, LRRTM4, ME3, GALNT1, B3GALT1, DEPDC1B, USF3, ABHD12B, LYRM4, PCSK2, ANTXR2, STAT4, STX8, CR2, DAB2, NT5DC3, DOCK10, RARB, ACVR1, FOXQ1, PARD3B, CIT, GUCY1B1, AAK1, NECAB1, RNF182, RGPD1, ALG10, DACH1, FAM76B, C17orf67, MYH15, NRG1, RPS6KA5, MMP8, MREG, MMP16, ADCY1, PRDM14, KCNK15, RABGAP1L, ZHX1, TIAM2, PREP, TLE1, CPEB4, DUSP14, FERD3L, IL17RD, ETV5, ASTE1, AASS, AACS, AHR, MARCHF4, HPS5, FTMT, HTR1B, P2RY1, KCNV1, PPIG, RUNX1, NFATC2, HMGCR, CHSY1, JARID2, MEIS2, EHBP1, JPH1, PJVK, SOAT1, SSX2IP, TNIK, ACTL6A, MACF1, DOCK4, EIF2S1, RNF121, RPS29, MTERF1, DAB1, PIK3CB, CSNK1G3, MS4A2, BNIP3L, SORL1, ARHGAP42, TMOD2, SNX16, FGF7, FIRRM, CBFB, ABCB10, FRZB, AGGF1, COBLL1, CENPU, MTRR, FST, LIMD1, HUS1B, SETD9, TMEM207, SLC16A12, SEMA3C, ARHGAP29, LEMD3, SNX7, DMBT1, MED9, UBXN2B, CARD18, DCLRE1C, NAA30, PRICKLE2, ARID5B, TMEM200C, PRDM1, CALCRL, TMEM215, SREK1, NPR3, PLPP4, PDGFD, ATP6V0A4, DSP, ABCA1, DST, KRTAP19-1, SKA2, TPD52, DCAF4L2, GREM2, SLC30A10, COLEC10, AIM2, TBC1D9, CEP57L1, FOXP1, YWHAE, TEX2, KLHL24, RAB27B, TMEM184C, TMED10, IL18, GRIN2A, EDEM3, MPZL1, MGLL, SLC6A20, NUBPL, TYMS, SETMAR, AK2, ITGA6, LHX8, IL1RAP, KCNJ2, C1orf105, CTLA4, MFN1, NDST4, RGS20, TEAD1, AFF2, CTTNBP2, TMEM185A, LNX2, PTBP2, CASS4, UTP25, HTR2A, SNX13, DAG1, MME, TANK, PRUNE2, TSPYL6, CHN1, FHIT, IL1RAPL2, RIMS2, BCL2A1, GPAT3, TBX22, CLINT1, ALKBH8, NUDT6, TNC, PDE8A, THUMPD2, TGS1, SOX6, CCDC12, XRCC5, GFPT1, GORAB, HSD17B12, ABCB5, PTPRK, CBR4, C4BPA, MAP2, FBXO28, ARHGEF12, ATG13, ZDHHC6, PTPRD, ANO3, USP32, KNOP1, LARP4B, SLC44A1, CD96, CEP350, KCNJ16, CCAR1, DIP2B, MINDY4, LRRC40, CCDC171, PAG1, KANK1, NCALD, CHD1, OPN5, C4orf33, GADD45A, FLT1, MAP3K13, KCTD3, KCTD8, MFSD6, GARIN2, NSMCE2, CLDN12, ATG4B, LEF1, SH2B2, GCC2, ARRB1, UGT2B10, KCNIP4, USP25, HECW2, KYAT3, FRMD5, MITF, APOA1, BMP2K, FAM107B, SNX10, BHLHE40, RAB28, MYRIP, LYPLAL1, SH3YL1, ASXL2, IGSF11, ATP2A2, SLCO4C1, ZSWIM6, CHIC2, OVCH1, KAT2B, PARVA, XPO4, SLC3A1, GPR137B, THBS2, TMEM87B, SLC25A28, MYO18B, STAU2, TRPS1, LRRIQ3, PDGFC, GPR161, PRKCE, MAPK8, TBC1D19, SGCD, TNNT2, NHLRC1, OSGIN2, PYM1, WNK3, CPED1, GRAMD1B, NLGN1, FAF1, ATP6V0D2, CERS3, SUSD5, CADPS, PLK2, EGLN3, PALM2AKAP2, FOXC1, GTF2F2, OSBPL3, USP24, RAB38, C3orf70, RGS17, MDH1, LNPK, ETNPPL, NAMPT, ELOVL5, HFM1, N4BP1, PPP3CB, CHST11, JCAD, RNLS, ADGRL4, ATP1B1, GPRIN3, AASDH, USP48, GPRC5B, RGS5, TMEM168, CAPZA2, NFE2L3, NAV3, TEX35, SAMTOR, SOSTDC1, RCAN2, MDGA2, TANC2, FIS1, AIMP1, TMCC2, EXPH5, HSF2, RAF1, ARSJ, PARD3, SH2D1B, ARHGAP26, KCNA5, NOX5, DIS3L2, CEP68, VRK2, ACP7, NRG3, PRPS1L1, AGPS, SLC49A4, S100A10, THSD7A, XRCC4, SYT1, ESRRG, POT1, EXOC6, MRPS30, MMADHC, MFAP3L, FMNL2, KCNH7, CHRM5, ZNF365, PPP1R9A, MTX2, LAMA2, RAI14, STXBP1, OGFRL1, SCFD2, POPDC1, AGR3, ATP6V1D, CACNA2D1, MYO3B, NAA35, NCF2, RFPL4B, CAV2, ZNF860, RHOU, GAB2, TGDS, IMPA1, THSD7B, MZT1, SRPK2, SCARB2, RPA1, HTR1F, BMPR1B, SLC7A14, TRHR, FARSB, ZFPM2, UAP1, BBS12, GRIP1, PPP1R21, BTBD3, SLC25A13, HIPK2, EFL1, CDC42SE2, DPH6, EPS8, RIMS1, ITPRID2, GALNT15, C1orf116, SLITRK6, CXCR4, ANKRD44, SCN7A, HTR7, TMEM167B, AGAP1, COLGALT2, SESN1, SH3GLB1, PELI1, NMI, TULP1, DENND1A, NDUFA5, SCYL3, TSPAN7, PCDH10, PDZRN4, UTP20, CYRIB, THOC1, ROS1, AGPAT1, WNT2, DEFB134, MEGF10, HAPLN1, FBH1, OR6B3, ZFHX4, GPR37, DYNAP, C9orf85, OSTN, ASCL4, CLIP4, MORF4L1, HMCN1, FILIP1, HPCAL1, MYPN, LRCH1, PRSS16, SGK3, REL, HECTD1, SACK1C, TLR1, RGS4, FTO, KIF14, CEP128, ZBTB17, RFC5, ARID1B, RB1CC1, TWIST1, SRFBP1, COL14A1, PRSS23, ACOT12, SLC10A6, MAGEB16, COL6A3, NPHP4, SEMA3D, ERBB4, DLC1, PIGA, E2F7, CCDC73, TNKS, PRKD1, PAM, SMIM20, SPIDR, LAMB1, SUCLG2, APPBP2, SWT1, AOPEP, FNDC3A, RANBP17, PGPEP1L, ARL4C, YIPF4, PPTC7, PON3, SLC30A6, PARD6G, CHAF1B, IL7, DMRTA1, HBS1L, FAM222B, TLX3, PLEKHM3, SH3GL2, ASCC3, CLNS1A, PPFIBP1, MAGEB17, CD83, IAPP, CD2AP, ITGB1, PRRG4, ARK2C, BOC, CCDC152, RFX8, STRADB, LCP1, IRF4, COL25A1, NEDD4, DYRK2, LDLRAD4, ATP8B1, ATXN1, VTA1, SCN9A, SLMAP, PCDH15, NEIL3, DESI2, C1QL3, NKAIN2, C8orf48, SERINC5, L3MBTL4, OPHN1, TMEM161B, ADAM9, NEMP2, ST6GALNAC3, FAM181B, CSMD3, QRFPR, ARL4A, RARS1, ALCAM, CLIP1, IL1R2, TMEM171, RIOX2, NCOA1, ARHGEF3, CDYL, CACNB2, MMP17, GPAM, ID2, AKT3, SEM1, DCSTAMP, VAMP4, CADM2, GNAQ, GAPVD1, CCDC148, DSTYK, TET1, NSUN7

Column: 41467_2021_25326_MOESM9_ESM.xlsx-HDAC2_unique_peaks-Unnamed_14
Caption: the two HDAC2 antibodies, respectively, but no 3 of 4 shared peaks (Supplementary Data **6**)  Supplementary Data 6
Genes (1046): FCER1G, MACF1, CYB561, COL2A1, CDK5R1, HDAC9, IFI16, MOK, LPAR6, XPO4, TRIB1, ADGRD1, TMC3, LZTS1, WBP1L, APBA1, ISL1, ERP27, PRICKLE2, TRAK2, VGLL4, ENKUR, PEX2, AKAP12, B3GALT1, SRRM1, MGAT4C, TPD52, KCNS1, LHFPL2, CNTF, GREM2, NRSN1, COL21A1, ZNF704, HRNR, PRR13, PPP1R42, XYLB, DCLRE1C, FAM228A, TMC1, DTNB, SELENOK, SLC38A9, DCAF4L2, ERVFRD-1, RRP9, BPHL, PSMB2, SACK1C, NEDD4L, TMEM178A, CDCA7, PDP1, IRF4, FOXN2, RFTN1, EPAS1, SPEF2, NDUFA5, SEMA3C, ST7, FBXO11, ZNF654, PDZRN3, EPHA3, MDGA1, SKIC8, SLC23A2, LAMTOR4, MYPN, GKN1, SIK2, DCLK1, FABP5, ROBO1, MFSD6, GBE1, H4C8, TLE1, CDK6, THEM4, SLC25A13, SNX10, ABTB2, ZNF706, APPBP2, RAD54L2, JARID2, TTLL4, RTP4, PGM2L1, FIGN, MS4A2, WWTR1, NREP, LIMS1, MGST2, RUNX1, MYF6, SLC35G2, KCNN2, SMYD3, LAMP3, GABRB1, CDH8, BMAL1, KLLN, PHAF1, ATXN1, MXD4, UGT2B10, ETS1, FARS2, ZFPM2, CABLES1, NAA35, RFPL4B, ZNF462, CAMK1G, MED30, PRTG, ESRRG, ANXA13, TMTC1, RNF43, MFHAS1, MOB1B, FBXO4, NCAM1, GBF1, SETD2, UAP1, MARCHF3, LRIG3, NFATC2, THOC1, TRPM3, ZNF518B, P3H2, TSC22D2, ALKBH3, FSBP, KCNS2, ZAP70, PLEKHF2, KIF13A, DTNBP1, INSIG1, KLHL29, TMX2, GJA1, CWC22, MMP16, OSBPL3, ARMC9, FOXC1, ICA1L, OPTC, GALNT5, KRT37, PDSS2, RNF217, NAT16, CRP, PDXP, IYD, TEX48, FLAD1, PPP1R21, NFE2L1, EGLN3, SLC43A3, AIM2, ZFAND6, MCFD2, GDAP1, CPPED1, DEPDC1B, PINX1, ERC2, CHN1, CD83, TPGS2, SLC30A1, ANXA2, SPRED2, EYA1, C6, TEX14, ST3GAL6, PLEKHM3, TNFRSF1A, PPP4R2, MTX2, SH3YL1, NT5E, CARD18, NRP2, TMEM131, NSMAF, ANXA5, PADI2, RAMP1, HPS1, MIER1, KCNA5, MELTF, LYPLAL1, PAIP2B, CDK17, NECAB1, FADS3, ADTRP, CDH11, CLASP2, TLX3, HAAO, SHQ1, CLINT1, AKR1E2, PTEN, GAS2L3, SCCPDH, C1orf21, OXR1, ATL2, FMNL2, KANK1, PTN, CDH19, LSM14A, TLE4, JCAD, GAB2, SORCS1, VXN, PRUNE2, FMN1, SRPK2, NRP1, KAT5, MAPK1, PMP2, CCN5, KAT2B, TMEM94, OVCH1, TLNRD1, FRZB, LSM3, PELI1, CYB5R2, CYRIB, AP1S3, NEFL, LCLAT1, THSD7B, SCG2, TGFBR2, CD244, NENF, CHAC2, SNRNP48, CACNA1E, OSR1, TMED8, NCKAP5L, ABHD6, TRAPPC6A, LHX9, DAG1, RASGEF1C, YWHAB, GPD1L, LRP12, PARD3B, OR6Q1, CUEDC1, SMAD3, STEAP4, CRISPLD1, GCA, VGLL3, CLDN23, CENPX, RAB3GAP2, PID1, ENOPH1, CHSY3, TYR, SORBS1, ANKRD46, FAF1, GRM3, CLSTN1, ANKRD30BL, PAPPA2, DBI, PPFIBP1, MSANTD4, RPL10L, SEPTIN4, SLCO5A1, DYNC2LI1, RHOQ, OSBP, GCNT2, UBB, DNAH14, CWH43, GLI2, C1orf198, VAPB, GPATCH2, KCMF1, CEP295NL, TMEM171, RRAS, RGS1, GRAMD2B, ZBTB3, BPNT2, SLC22A23, ADAMTS17, PHOX2A, MXD1, SEC63, SSH2, ZNF609, CGGBP1, RAD51B, FTCDNL1, ITPR1, TBX15, CENPA, GYPC, RBM33, ID4, INTU, BMF, QTMAN, TMED10, OC90, GSTA3, IGSF5, SLC31A1, PTPRG, RXRG, SNAI2, GPHN, TSC22D1, OR10V1, PLSCR1, PADI4, P2RX7, ARHGAP42, GLS, TNFSF18, EMC2, CLCA1, EIF2AK1, FXYD5, FST, RPS6KC1, CAMK4, GALNT7, CD180, LARP4B, SLC25A12, ADRB2, TNXB, SLC2A11, PIP4P1, TAF1B, WBP2, GNA13, ATP2B4, SGK3, SYNE1, SAMHD1, ATP8B4, CD247, XKR9, BMP6, TANC1, LAMB1, TLK1, ANXA1, P2RY1, SPMIP3, SLC25A28, MRPS28, SYNE2, SNX30, TEAD1, MZT1, LRRFIP2, ATOH1, ENPP1, TMOD2, PUM2, CDHR3, TMEM229B, AHR, TRNP1, TIAM2, ABL2, TFG, ARRB1, PARD6B, CNIH3, QDPR, TPST1, NXT1, SVIL, SMCO3, BPTF, AOC1, LRRC32, TEX44, IGFBP7, LONRF2, SNTB1, OPN5, CTNND1, FRS2, SOX6, SLC2A8, JAML, LRP2, TRIQK, SPTLC2, SCARB2, KIF3C, CSNK1A1, ZFAND5, HMG20B, RNF125, RCAN1, PPM1B, PPP1R17, CNGB3, LRRC75A, TAC1, NRN1, STMND1, ATP6V0A4, NMBR, ANXA3, GNAI2, POLR1A, CNKSR3, ACYP2, NKAIN3, GALNT13, AASDH, HMGCR, SESN3, GPR22, PDE4D, DNAJA4, ALG10, MLH1, TNFAIP3, TOM1L1, PDGFC, PTDSS1, BTBD1, ASZ1, SLC1A4, MORC3, MRPL22, RAPGEF4, SDHAF3, GMDS, UPP2, STAT4, SPIDR, SUGCT, TGFBRAP1, CCDC190, SH3BP5, UBAC2, SLC35F5, CACHD1, DLGAP1, HNRNPCL1, UGP2, CRTAM, PLP1, GALNT2, FAM3C, ANKRD28, NSMCE2, RGMB, AFG2A, SERPINE2, DHDH, PRKD1, ITGB1, ABCB5, CLIP4, HMCN1, PTTG1IP, VPS26C, FHIP1A, FOXD1, PLXNA2, TBC1D1, MED13L, RFX8, LRRN3, ZNF385B, PPCDC, ELL, TMEM67, FGD3, UBE2D3, FAM78B, MET, CCDC12, TEX2, SACK1B, C21orf91, TRIM55, MFSD11, UTP20, CD28, PDE4B, ZBTB10, DPP4, NAMPT, NAV1, HSD17B3, RALY, MOGAT1, CFAP20DC, CTNNA3, ULK4, PLEKHA2, MYL11, CHAF1B, SASH1, PPP1R3C, UBE4B, EFCAB5, RC3H1, HPS5, IL37, PXMP4, OR7A5, MOXD1, TEK, CALCRL, RBM15, RB1CC1, TMEM60, PRKCE, BMPR1B, PRKAR1A, NEK9, HEY1, PDE11A, SATB1, SLC25A26, TRAF3IP2, PRORP, AK2, DUSP10, BEND3, IL7R, ZNF608, HTR2A, LGALS3, SLC10A1, DERL3, RCAN2, ITPKB, NRXN3, SLITRK1, SERTAD2, YIPF6, TRIT1, UBASH3B, VRK2, LIMD1, IMMP2L, LDHAL6B, LINGO2, A2M, RAB8B, CDV3, PRMT1, DACT1, KCTD3, ASIP, TMEM170B, LOXL2, TRMT11, TMEM87B, SHROOM1, TCF7L1, DUXB, MBNL2, TNIP3, PI15, VIT, PCNX3, UBE2O, LOC400499, CCN3, IFNK, GPR31, GPR52, SPATA31D1, TMEM161B, FDFT1, ASH2L, LMO1, COX14, NEMP2, PFDN4, SH3RF2, MTERF1, HTR1B, GET3, ALDH1A1, CORO1C, ZNF622, ADHFE1, KCNJ2, DSP, PWWP2A, ATP2C1, BCAR3, PRDM14, LARS2, SEMA6D, CRB1, FMN2, UBXN4, MYB, CAP2, FSD1L, FAM124B, S100A10, PLCL2, SLC7A11, ADSL, C12orf76, ENAH, PYGB, CIT, ZC3H11B, PEX26, LEKR1, MME, STT3B, SLC39A8, ST6GALNAC2, BCL2A1, UXS1, SOX2, FNDC3B, ARL4C, PBRM1, NUP35, CLXN, PPARGC1A, C6orf118, HINT1, RTN4, METAP2, KRCC1, DDIT4, PABPN1, RNF182, BTBD3, PRPF40A, CTNNB1, MAMDC2, SPOPL, EPS15, HNRNPL, FAM167B, SPP2, TANK, KIT, PTHLH, THSD4, OXSM, EDNRB, CNST, LRRC4C, DPY19L4, RGS18, SLC16A7, UGT2B7, NYAP2, MSRB2, WDPCP, DAAM1, PPP1R9A, HEG1, CLDN24, MPND, TGS1, FAM76B, FRMD4B, ARMC1, ITGA4, MRPL13, CXCL1, SLAMF1, GDAP2, NRIP1, FAT2, KHDRBS3, RAPGEF2, SOSTDC1, KIF6, CAPZA2, CDYL, PODXL2, HMBOX1, NTAQ1, RP1, UBE2L3, FAM133B, ABCA1, TRHR, TNFRSF19, LIMK1, PAG1, ANKFN1, HYAL1, TNC, DENND2A, GAS2, CFAP144, VAV3, DCT, SMIM20, ZNF280B, RBMS3, C10orf90, SYCE1L, TUBB4B, KCNH7, RALB, DEPTOR, TJP1, PCMTD1, FBXO15, PKN2, ASB4, CCDC43, GOLIM4, LPP, EXOC6, CIMIP6, RGS4, KRR1, SCN1A, AVPR1A, TMEM38B, PHKB, YTHDF3, PSMG4, IFT88, ERCC6L2, FBXO7, NHLRC1, SYTL2, LSMEM1, FAM117B, BBS5, TYRP1, RIMS2, CNR1, ZNF517, KDM3A, EPB41L5, NPAS2, KCNC1, RAPGEF6, SLC26A4, KHSRP, NCOA1, MGME1, DCBLD2, ROCK1, NR1I2, ADAM28, CCDC73, COLGALT2, SLC2A2, TRPS1, ZNF326, RNF112, SLC4A4, PPP2CA, CADPS, ICE1, STAM2, PTCHD4, RPA1, YWHAQ, SCN7A, RTKN2, ADCY8, SP110, SGCE, HTR7, ANGPT1, TCF7L2, SLC4A7, PCDHGC5, RAB28, SDCBP, COMMD1, AGPAT4, NAT8, HHAT, PCSK2, CA8, NTMT2, SND1, LNP1, FAM50B, GRN, NEDD4, CFAP251, YOD1, FAP, LRP2BP, CECR2, FAM13A, PJVK, STEAP1B, ZFYVE1, LDLRAP1, TMEM215, CPS1, CDC7, BSPRY, ZFP36L1, RAB3B, ITGA1, SNTN, RPL21, GTF2H5, TSN, TMPRSS11E, SEMA3E, ATXN7L1, TRAK1, BIRC3, EXOC2, TBL2, LRATD2, CDH2, PRRC2A, RAD23B, PAM, RASSF10, AHCYL2, EOMES, RHOJ, ADRA1B, SPTBN1, MYRIP, LAMB4, RSU1, KCNS3, PARVA, CRLF3, CLASP1, IQGAP2, SNX13, AKAP9, TMEM17, RAB2A, IL16, LRRC36, DIRAS3, RBMS1, THBS1, INSC, SPATS2L, TMEM178B, HAPSTR1, DACH1, ZMIZ2, TMX4, MITF, CFLAR, GMPR, UBE2H, KLHL38, TET2, PPDPFL, PEPD, GADL1, SLC30A10, ITGAM, GDNF, MAP4, CCDC148, PICALM, SNX18, DNAJB1, NEMP1, DHRS9, PNKP, CALM2, ZNF697, CUBN, NEUROD1, MSI2, LMNTD1, EDEM3, ARSJ, MAP2, EBF1, NEDD9, CTHRC1, E2F7, SHISA9, NAB2, SEL1L3, TBC1D30, ETV1, GCSH, PRAG1, CSGALNACT1, ZBTB24, MYO10, SPATA13, PLCXD3, CPB1, LYST, XRCC5, PARP8, TMOD1, UNC13C, ASAP2, CD200, MYOZ2, PRG4, FBXO32, ADGRL2, HRH2, GPAT4, TOB1, MXI1, CKS1B, SMIM13, NLN, CDKAL1, OR9G1, FYB1, ACP6, CADM2, MED9, SGK1, GTPBP1, TUG1, GRIK2, HAS2, NSUN3, SUSD5, MAD2L1, UTP25, CIMIP1, RGS20, TRIO, SMARCA2, N4BP3, ZNF703, ARPC1B, TTL, ARL5A, GRB14, PROX1, EVI5L, ELOC, SEMA3A, ARK2C, MYLIP, ILKAP, ZFAT, RAB5B, SLC4A3, WWP1, CD36, CACNA1D, MPG, ADAMTS14, URI1, APH1B, HEMK2, LRRCC1, TRIM2, COL14A1, ADSS2, FAM91A1, STARD10, PRP4K, TTC39B, SLC6A15, MIMS1, PYGL, CTLA4, PGPEP1L, RBM6, APBA2, KLF7, ARHGEF11, ABCA13, APLP2, TMCC2, FRMD5, FAM53C, KCNIP2, TCTA, CC2D2A, DAPK1, RHOU, COL25A1, ATG4B, FCGR2A, RARB, CCDC61, FGF12, VLDLR, PSEN2, RRM1, SH3GLB1, SIPA1L2, TMEM131L, PLA2R1, MREG, TTC39C
